Paper: PMC8766492 (part 2 of 4)
Gene lists read by software from the paper's tables and supplementary files (Rummagene). Names were converted to human gene symbols, whatever the organism studied; row order is not kept.

Column: Table_1.xlsx-DvC_ESEsamples-gene_symbol
Caption: Stratified analysis allowed the identification of phase and disease stage where dysregulation occurred ( **Supplementary Table S1**)  Click here for additional data file
Genes (479): ABCE1, ABRAXAS1, ACADSB, ACTR6, ADAM12, ADAMTS3, ADAT1, ADGRB3, ADGRL4, AGBL2, AGL, AGPS, AGR2, AGR3, AKR1C3, ALG14, ALMS1, ALYREF, AMFR, AMMECR1, ANKRD6, ANLN, AP2A1, APOBEC3B, APOD, APPL1, ARL14EP, ARMC3, ARMCX1, ASB3, ASPDH, ATAD2, ATL1, ATP10D, ATP8B1, ATPAF1, AURKA, B3GALNT1, BANF1, BBS12, BBS2, BBS7, BIVM, BLOC1S2, BORCS7, BPGM, BRSK1, BTBD2, BTG2, BTN3A3, C11orf97, C17orf75, C19orf84, C1D, C1orf94, C2orf76, C3orf38, C7orf57, C8orf48, C8orf76, CAAP1, CADM1, CAP2, CAPSL, CAPZA2, CASP3, CAV2, CCDC43, CCDC91, CCL4, CCNB1, CD74, CDC6, CDCA7L, CDKN2AIP, CDO1, CENPH, CENPK, CENPL, CENPQ, CENPW, CEP76, CETN3, CFAP126, CFAP20, CFAP263, CFAP52, CFAP95, CFL1, CGA, CHCHD3, CHMP2B, CHMP4C, CIPC, CLDN12, CLGN, CMPK2, CMSS1, CMTR2, CNN3, COIL, COL6A1, COX7B, CPA3, CPE, CREB3L1, CRISPLD1, CRY1, CST1, CST2, CST4, CTHRC1, CTNNB1, CTSV, CTSW, CTSZ, CUL2, CYP11B2, CYP4F12, DARS1, DBF4, DBR1, DCDC2, DCK, DCPH1, DDX52, DEPDC1B, DIRAS2, DLST, DNAAF2, DNAAF4, DNAI3, DNAI4, DNAI7, DNAJB6, DNAJC9, DPH3, DPY19L1, DRC8, DYNLRB2, EAF1, EBNA1BP2, EEF1AKMT2, EFCAB7, EFEMP1, EFHB, EGFL6, EGR1, EHHADH, EI24, EID2B, EIF3F, ELN, EMILIN3, EML1, EOGT, EPB41L3, EPHX1, ERGIC1, ERICH5, ERMAP, ESF1, EXOC3L2, EXOC8, F2R, FAHD1, FAIM, FAM162B, FAM216B, FAM241A, FAM81B, FBXL4, FBXO5, FKBP8, FLNA, FLVCR1, FNBP1L, FOS, FOSB, GCH1, GET1, GGH, GHR, GHRL, GIMAP2, GINM1, GINS1, GIPC1, GLUD1, GMCL1, GNAI1, GOLGA7B, GPAM, GRAMD1C, GRB14, GSKIP, GSPT2, GSTT4, GTF2H3, GUCA2A, H4C3, HACD1, HAUS1, HIBCH, HIGD1A, HK2, HMGB2, HNRNPCL1, HOATZ, HSDL2, HSPB6, IER2, IFNL2, IFT70A, IKBIP, IL13RA1, IL15, IL2RG, IL33, IL34, ILF2, INCENP, ING2, INSIG2, IRAK1BP1, IRX4, JADE3, JKAMP, JSRP1, JUNB, KBTBD6, KBTBD7, KCNS1, KCTD18, KDSR, KIF14, KIF4A, KIR2DS4, KMT5C, KPNA2, KRABD5, KRAS, LACTB2, LILRA4, LILRB3, LLPH, LMNB1, LRIF1, LRP11, LRRC25, LRRC34, LRRC3B, LSM5, MACO1, MAD2L1, MASTL, ME1, MED4, METTL4, METTL9, MGP, MINDY2, MIS12, MIS18A, MLF1, MMRN1, MNS1, MOGAT1, MORN5, MRPL13, MRPL19, MTFMT, MTHFD2, MTPAP, MTRES1, MUC8, MYRIP, NALF1, NAP1L3, NAP1L5, NAT1, NCAPG2, NCEH1, NDC80, NDUFA5, NEK4, NETO2, NIPSNAP3A, NLGN1, NMT2, NQO2, NR4A1, NRBF2, NTN4, NUCB2, NUDCD2, NUDT7, NUF2, NUP35, NUP62CL, OLFM4, ORC6, ORM2, OSBPL1A, OSTF1, PALB2, PARG, PAXIP1, PCDHB16, PCSK5, PET117, PHAX, PHYH, PIBF1, PIGK, PKM, PLA1A, PLA2G4F, PLOD2, PLPPR4, PLS1, PNMA8A, PNPLA2, POGLUT1, POGLUT2, PPIL4, PPP1R14A, PPP1R1B, PPP3R1, PRAMEF11, PRB3, PRH1-TAS2R14, PRKAR2B, PRKCSH, PRKD1, PRMT3, PRPF39, PRPSAP2, PRTFDC1, PSMA5, PSPH, PTGR2, PTMS, QNG1, RAB3IL1, RAB42, RAD51AP1, RBBP5, RBIS, RECQL, RFWD3, RGS10, RGS7BP, RHOB, RHOQ, RIT1, RP2, RP9, RRAS2, RRM2B, RRN3, RRP15, RSPH1, RTN1, RUBCNL, RUNDC3B, RWDD3, SACS, SCAF1, SCAPER, SCNN1G, SDAD1, SERAC1, SEZ6, SF3B4, SFR1, SGCE, SGO2, SH2B2, SHCBP1, SIRPB1, SKA1, SLC12A2, SLC19A2, SLC25A32, SLC25A43, SLC26A4, SLC27A6, SLC38A6, SLC38A9, SLC39A7, SLFN11, SLU7, SMC3, SMIM24, SMIM31, SMNDC1, SNTN, SNX16, SORBS3, SPA17, SPAG1, SPAG5, SPATA31G1, SPATA7, SPTAN1, SSC4D, SSX3, STXBP2, SUMO1, SUSD5, SWAP70, TADA1, TAF1A, TAF1L, TAF7L, TBC1D31, TBC1D32, TBCA, TBCCD1, TBPL1, TCEAL7, TEFM, TEX48, TEX9, THAP10, TIGAR, TIGIT, TLCD3B, TMA16, TMEM150C, TMEM17, TMEM170B, TMEM200A, TMEM214, TMEM38B, TMEM69, TOB2, TOPORS, TRAPPC1, TRAPPC13, TRIM59, TRMT6, TTC33, TTF2, TWIST1, UBE2D1, UBXN8, UMAD1, USP46, USP5, UXS1, VAMP2, VEZT, WASF1, WDR47, WDR76, WNT10B, YEATS4, YIPF5, YTHDF2, ZBBX, ZBTB6, ZBTB7B, ZC3H12C, ZDHHC13, ZFP36, ZNF277, ZNF281, ZNF468, ZNF506, ZNF573, ZNF580, ZNF596, ZNF624, ZNF776, ZNF823, ZNRF2, ZYX

Column: Table_1.xlsx-DvC_MSEsamples-gene_symbol
Caption: Stratified analysis allowed the identification of phase and disease stage where dysregulation occurred ( **Supplementary Table S1**)  Click here for additional data file
Genes (1330): AASDHPPT, AASS, ABAT, ABCA5, ABCB10, ABCC3, ABCE1, ABHD5, ABRAXAS1, ACADM, ACAP1, ACKR1, ACOT13, ACSL1, ACSL3, ACSM3, ACTR6, ACYP1, ADAMTS10, ADAMTS5, ADAT1, ADCK5, ADCY8, ADGRG2, ADGRL4, ADK, AFG2B, AGBL2, AGGF1, AGL, AGR3, AK3, AK4, AKAP9, AKIRIN1, AKR1C3, ALDH8A1, ALDH9A1, ALG13, ALG14, ALG3, ALKAL2, ALMS1, AMIGO2, AMMECR1L, AMY2B, ANAPC16, ANAPC4, ANGEL2, ANK3, ANKMY2, ANKRA2, ANKRD11, ANKRD12, ANKRD13B, ANKRD13C, ANKRD6, ANXA3, ANXA7, AP2A1, APOD, APOO, APPL1, ARC, AREL1, ARFGAP3, ARHGAP12, ARHGAP18, ARID4A, ARL6, ARL6IP5, ARL8B, ARMCX1, ARMCX3, ARMCX5, ARPC2, ARRDC3, ARRDC4, ARVCF, ASAP2, ASB3, ASH1L, ASIC4, ASNSD1, ASPDH, ATAD1, ATAD2, ATL1, ATMIN, ATOSA, ATP10D, ATP1B1, ATP2C1, ATP5PB, ATP6V1H, ATP8B1, ATR, AUH, AVP, B3GALNT1, B3GNT8, B4GALT4, BAG5, BANF1, BAZ1A, BAZ2B, BBC3, BBIP1, BBS10, BBS12, BBS2, BBS4, BBS7, BBX, BCAM, BCAS2, BCAT1, BCL3, BCLAF3, BDKRB1, BGN, BICRAL, BIRC3, BIVM, BLOC1S2, BLOC1S6, BNIP2, BNIP3L, BORCS7, BPGM, BPIFB1, BPTF, BRCC3, BRSK1, BTAF1, BTBD2, BTBD3, BTN3A2, C11orf97, C17orf75, C1D, C1GALT1C1, C1QA, C20orf141, C2CD5, C2orf69, C2orf76, C3orf38, C6orf120, CA2, CAAP1, CADM1, CAPSL, CAPZA2, CASP6, CASP8AP2, CAST, CAT, CAV2, CBLB, CBR4, CBX3, CCAR1, CCDC146, CCDC28A, CCDC43, CCDC59, CCDC9, CCDC91, CCDC92B, CCL21, CCL4, CCN1, CCNG2, CCNYL1, CCPG1, CD33, CD36, CD37, CD58, CD7, CD74, CDA, CDC14B, CDC23, CDC42EP1, CDKN1B, CDO1, CDS1, CEBPZ, CENPB, CENPC, CENPS, CEP192, CEP57, CEP70, CEP76, CERCAM, CERT1, CETN2, CETN3, CFAP263, CFAP36, CFAP70, CFAP95, CFL1, CHCHD3, CHD1, CHMP2B, CHMP4C, CHMP5, CHORDC1, CHUK, CHURC1, CIC, CIDEB, CIPC, CIRSR, CKMT2, CLCC1, CLCN1, CLCN3, CLGN, CLK1, CLK4, CLN5, CMAS, CMPK2, CMTR2, CNN1, CNOT7, CNTN3, COIL, COL21A1, COL6A1, COL6A2, COMMD10, COPS4, COPS5, COQ5, COQ8B, COXFA4L3, CPNE7, CPTP, CRABP2, CRACD, CREG1, CRISP2, CRISP3, CRISPLD1, CRNKL1, CRY1, CRYBG1, CSDC2, CSDE1, CSF1R, CSRP2, CTBS, CTF1, CTNNA2, CTNNB1, CTSW, CTSZ, CTXN1, CUL2, CWC22, CWC27, CWH43, CXorf38, CYB5A, CYGB, CYP11B2, CYP17A1, CYP1B1, CYP27C1, CYP2A13, CYP2J2, CYP4F12, CYP51A1, DAAM1, DARS1, DBF4, DBR1, DBT, DCAF13, DCAF15, DCDC2, DCPH1, DDHD2, DDX60, DDX60L, DENND4C, DHRS3, DHX29, DIRAS2, DISP1, DKK1, DKKL1, DLG5, DLL4, DMTF1, DMTN, DMWD, DMXL1, DMXL2, DNAAF2, DNAAF4, DNAI7, DNAJA2, DNAJB14, DNAJC9, DNM1L, DOCK4, DPH3, DPM1, DPY19L1, DPY19L3, DRAM2, DRC9, DSG2, DUOXA2, DUSP1, DYNC2LI1, DYNLRB2, DZIP1, EAF1, EAPP, EBAG9, EBI3, ECI2, ECPAS, EED, EEF1AKMT2, EFCAB7, EFHB, EFR3A, EGR1, EHHADH, EIF2AK3, EIF2AK4, EIF3E, EIF3F, EIF3J, ELF1, ELL2, ELN, ELOVL7, ELP3, EML1, EML3, EMP3, ENOPH1, ENPEP, ENPP2, ENPP3, ENPP4, ENPP5, ENTPD3, EOGT, EP300, EPC2, EPHX1, EPN1, EPS15, ERBIN, ERGIC2, ERLIN2, ERMAP, ERMP1, ERRFI1, ESF1, ESRP1, ETAA1, ETFA, ETFDH, ETFRF1, EXOC1, EXOC3L2, EXOC8, EZH2, F2R, F3, FAHD1, FAIM, FAM110C, FAM110D, FAM13A, FAM13B, FAM13C, FAM167B, FAM177A1, FAM217B, FAM220A, FAM221A, FAM228B, FAM3D, FAM81B, FAM8A1, FANCL, FASTKD1, FASTKD3, FBXL3, FBXL4, FBXO11, FBXO21, FBXO27, FBXO33, FBXO8, FCGBP, FERMT2, FGF7, FHL3, FIZ1, FJX1, FKBP8, FLNA, FLVCR1, FMR1, FNBP1L, FOLH1, FOLR2, FOS, FOSB, FOSL1, FOXQ1, FREM2, FRMD4B, FRMD6, FRRS1, FRYL, FSAF1, FUNDC1, FURIN, FXYD5, FZD6, GADD45B, GAL3ST1, GALNT1, GALNT7, GAST, GBGT1, GBP1, GBP3, GCA, GCH1, GCLM, GET1, GGPS1, GGTA1, GHR, GIMAP2, GIMAP7, GINM1, GIPC1, GJB6, GKAP1, GLI1, GLIS3, GLRX, GLT8D1, GLUD1, GMCL1, GMNN, GNA15, GNAI1, GNL2, GNPTAB, GOLGA5, GOLGA7B, GOLGA8A, GON7, GORAB, GPAM, GPBAR1, GPBP1, GPR162, GPSM3, GPX3, GPX8, GRAMD1C, GRK2, GSAP, GSKIP, GSPT2, GTF2B, GTF2H3, GUCA2A, GULP1, HABP2, HACE1, HADHB, HAMP, HAT1, HAUS1, HAUS3, HDAC7, HEATR5A, HEATR5B, HECTD3, HERPUD2, HEY1, HGD, HIBADH, HIBCH, HIC1, HIGD1A, HK2, HLTF, HMCN1, HMGB2, HMGCR, HMGN3, HMOX1, HMX1, HNF1B, HNRNPCL1, HOATZ, HOOK1, HPGD, HPS5, HSDL2, HSP90B1, HSPB6, HSPG2, HTR2B, IBTK, ICE1, IDH1, IER2, IER3, IFI16, IFI44L, IFIH1, IFIT3, IFNGR1, IFNL2, IFRD1, IFT70A, IGFALS, IHH, IKBIP, IL11, IL13RA1, IL15, IL17C, IL2RG, IL33, IL34, IL36A, IMPA1, IMPACT, ING2, INKA1, INPP4B, INTS2, INTU, INVS, IQCC, IQGAP2, IRAK1BP1, IRF2BP1, IRX5, ITFG1, ITGA3, ITGA5, ITGB7, ITGB8, IVNS1ABP, JADE1, JAG1, JKAMP, JOSD2, JSRP1, JUNB, JUND, KAT2B, KBTBD6, KBTBD7, KCNMB1, KCNS1, KCTD18, KCTD3, KDM3A, KDSR, KIAA0232, KIF21A, KIF3B, KIFAP3, KIN, KIR2DS4, KIR3DL2, KIRREL2, KLHL15, KLHL2, KLHL5, KLHL8, KLK11, KMT2E, KMT5C, KPNA3, KRABD4, KRABD5, KRIT1, KRT23, KRT86, KYAT3, LACTB2, LAD1, LAMB1, LAMP2, LAMTOR3, LBP, LEO1, LGR5, LIAS, LIF, LILRB3, LIMA1, LIMCH1, LIMD2, LIN7C, LLPH, LNPK, LONRF1, LRBA, LRIF1, LRIG3, LRP11, LRPPRC, LRRC1, LRRC25, LRRC32, LRRC37A3, LRRC40, LRRC61, LSP1, LTK, LY75, LYPD3, LYPLA1, LYSET, M6PR, MACO1, MAGT1, MAL2, MAMDC2, MAN2A1, MAP2K6, MAP4K3, MAP4K5, MASTL, MATN2, MAZ, MBIP, MBOAT1, MC1R, MCC, MCUR1, MDFI, MECOM, MED4, MEF2A, MEGF10, METAP2, METTL4, MFN1, MFSD1, MFSD6, MGME1, MIB1, MICU2, MICU3, MIER2, MIGA1, MINDY2, MINPP1, MIS12, MIS18A, MISP, MITD1, MLLT3, MLXIPL, MMP26, MMUT, MNS1, MOB1B, MORC4, MPHOSPH10, MPPED2, MPZL2, MRFAP1L1, MRGPRF, MRPL13, MRPL15, MRPL19, MRPL3, MRPS28, MSC, MSH2, MSL2, MSMO1, MTERF3, MTIF2, MTIF3, MTO1, MTPAP, MTR, MTRES1, MTSS2, MUC15, MUC16, MUC3A, MUC5AC, MUC5B, MUC8, MYBL2, MYL10, MYL9, MYOG, MYRIP, NALF1, NAP1L3, NAP1L5, NAT1, NBEA, NCEH1, NCK1, NDP, NDUFA5, NEK4, NEK7, NEMF, NFIA, NFIB, NFIL3, NFKBID, NFU1, NFXL1, NIPSNAP2, NIPSNAP3A, NLGN4X, NLK, NME5, NMT2, NOP58, NPFFR1, NPHP3, NPM2, NPPA, NPTN, NR1D1, NR4A1, NRBF2, NRM, NRSN2, NSF, NSRP1, NTN4, NUCB2, NUDCD2, NUDT12, NUDT15, NUF2, NUP153, NUP35, NUP62CL, OARD1, OBI1, OFD1, OGN, OLFM4, OMA1, OSBPL1A, OSBPL9, OSM, OSTF1, OTUD6B, OXCT1, OXR1, P4HA1, PAEP, PAK4, PALB2, PAM, PAPOLA, PARG, PARM1, PAXIP1, PBDC1, PCDH20, PCMTD2, PCSK5, PCYOX1, PDCD10, PDE4DIP, PDHX, PDLIM7, PDZD7, PDZD8, PEG3, PET117, PEX2, PEX3, PEX7, PGM2, PHACTR2, PHAX, PHKB, PHYH, PI16, PIAS1, PIBF1, PIERCE2, PIGA, PIGB, PIGF, PIGK, PIP5K1B, PITX3, PJVK, PKHD1L1, PKM, PKN2, PLA2G12A, PLA2G2A, PLA2G4A, PLA2G7, PLAGL1, PLCB4, PLEC, PLEKHA1, PLEKHB2, PLEKHF2, PLEKHG1, PLEKHG5, PLIN2, PLOD2, PLPBP, PLPP6, PLPPR4, PLRG1, PLTP, PLVAP, PNISR, PNPLA2, PNPLA6, PNPLA8, POC1B, POGLUT1, POGLUT3, POLI, POLK, POP5, PPID, PPIL4, PPIP5K2, PPM1B, PPM1H, PPP1R15A, PPP1R15B, PPP1R2, PPP1R3C, PPP2R3C, PPP2R5C, PPP3CA, PPP3R1, PPP4R2, PPT2, PPWD1, PRAF2, PRB3, PRELID3B, PRF1, PRH1-TAS2R14, PRKAG2, PRKCI, PRKCSH, PRKX, PRMT3, PRMT6, PRPF18, PRPF39, PRPS2, PRR12, PRR19, PRRX2, PRTFDC1, PRXL2A, PSCA, PSD3, PSMA5, PSMA6, PSPH, PTCD3, PTER, PTMS, PTN, PTPA, PTPN13, PVRIG, PWWP3B, PYGL, PYROXD1, QNG1, QRSL1, QTRT2, RAB11FIP2, RAB1B, RAB22A, RAB23, RAB27A, RAB3IL1, RAB9A, RABGAP1, RAD54B, RALA, RALGAPA1, RANBP17, RANBP6, RAP2C, RAPH1, RARG, RARS1, RAVER1, RB1CC1, RBBP5, RBIS, RBM25, RBM34, RBM4, RCBTB2, RCE1, RDH11, RECQL, RELB, RELT, RESF1, RETREG1, RGMA, RGS7BP, RHOB, RHOBTB3, RHOD, RHOQ, RHOT1, RILP, RIN1, RIN2, RINT1, RIT1, RLF, RMDN1, RMI1, RNF13, RNF141, RNF150, RNF39, RNFT1, ROBO1, RP2, RP9, RPAP3, RPE, RPS6KA4, RPS6KC1, RRAGD, RRM2B, RRN3, RRP15, RRP9, RSPH1, RSRP1, RTCA, RTEL1, RUNDC3B, RWDD3, S1PR4, SACM1L, SACS, SAMTOR, SANBR, SAT1, SAV1, SAXO6, SBNO2, SCAF1, SCAF8, SCAPER, SCARF2, SCFD1, SCIN, SCN1B, SCNN1G, SCPEP1, SCYL3, SDAD1, SEC24B, SEC24D, SELENOF, SELENON, SEPTIN11, SERAC1, SERINC1, SERINC2, SERPINA3, SERTAD2, SEZ6, SF3A2, SF3B4, SGCE, SGMS1, SH2B2, SH2D2A, SH3BP1, SHISA4, SHKBP1, SHPRH, SHROOM3, SIRPB1, SKIC3, SLAIN1, SLC12A2, SLC15A2, SLC16A1, SLC16A14, SLC16A6, SLC19A2, SLC22A12, SLC22A3, SLC25A13, SLC25A32, SLC25A43, SLC25A46, SLC2A10, SLC30A5, SLC35A1, SLC35A3, SLC35A5, SLC35B3, SLC38A1, SLC38A6, SLC38A9, SLC44A3, SLC46A2, SLC4A1AP, SLC4A2, SLC66A3, SLC7A5, SLCO4A1, SLU7, SMAD1, SMARCA5, SMARCD1, SMC3, SMG1, SMIM14, SMIM20, SMURF2, SNAPC2, SNTN, SNX14, SNX2, SNX30, SNX7, SNX9, SOAT1, SOCS3, SOD3, SORBS3, SOX18, SOX9, SPA17, SPAG1, SPART, SPATA31G1, SPINK1, SPOCD1, SPP1, SPPL2A, SPRED3, SPTAN1, SPTSSA, SQOR, SRP54, SRP72, SS18L1, SSC4D, SSC5D, ST3GAL4, ST3GAL6, ST6GAL2, STAT1, STEAP4, STING1, STK39, STRBP, STRN4, STXBP2, STXBP3, STXBP6, SUCLA2, SUCLG2, SUCO, SUDS3, SULT1C2, SUMO1, SUPT20H, SWAP70, SYBU, SYDE1, SYNC, SYNJ2BP, SYTL4, TACR2, TAF1A, TAF1D, TAGLN, TAOK3, TASOR, TAX1BP1, TBC1D32, TBC1D8B, TBCCD1, TBCK, TBPL1, TCEAL8, TDP2, TEFM, TENT5A, TEX48, TEX9, TFAP4, TFB2M, TFF3, TFPI2, TG, TGFB1, THAP1, THAP5, THEM4, THOC2, THSD7A, THUMPD1, TIGAR, TIGD2, TLCD3B, TLE2, TLR3, TMA16, TMCC3, TMED6, TMEM119, TMEM123, TMEM126A, TMEM135, TMEM144, TMEM14B, TMEM154, TMEM167A, TMEM17, TMEM178A, TMEM214, TMEM263, TMEM268, TMEM59L, TMEM69, TMEM87B, TMEM88, TMF1, TMIGD2, TMTC3, TNF, TNFRSF12A, TNFSF12, TNK1, TOB1, TOB2, TOGARAM1, TOPORS, TP53, TP53I11, TPBGL, TPD52L1, TRAPPC1, TRAPPC11, TRAPPC13, TRAPPC2, TRAPPC6B, TRARG1, TRIM2, TRIM28, TRIP4, TRMT10C, TRMT6, TRNP1, TRPM5, TSLIG1, TSNAX, TSPAN13, TTBK1, TTC14, TTC33, TTC8, TTF2, TTYH3, TUBE1, TUNAR, TXNDC16, TXNDC9, U2SURP, UAP1, UBA3, UBALD1, UBE2D3, UBE2Q2, UBE4A, UBLCP1, UBR3, UBXN11, UBXN4, UBXN8, UCHL3, UCN3, UFL1, UFSP2, UGT8, UMAD1, UNC93B1, UPF2, UPK1B, USP16, USP46, USP47, USP5, USP53, USP8, UTP20, UXS1, VEZT, VLDLR, VPS35, VPS36, VPS37A, VPS4B, VPS54, WASHC2C, WASHC3, WBP4, WDR11, WDR41, WDR44, WDR47, WDSUB1, WFDC1, WIF1, WIPI1, WNT10B, WNT8B, WSB2, XK, YARS2, YEATS4, YIPF5, YME1L1, YTHDF2, YWHAB, ZBBX, ZBED8, ZBTB11, ZBTB41, ZBTB6, ZBTB7B, ZC3H12C, ZC3H7A, ZCRB1, ZDHHC23, ZFAND1, ZFP1, ZFP36, ZFPM1, ZHX1, ZKSCAN1, ZMAT1, ZNF112, ZNF121, ZNF14, ZNF140, ZNF189, ZNF200, ZNF217, ZNF227, ZNF23, ZNF25, ZNF260, ZNF277, ZNF280D, ZNF281, ZNF304, ZNF320, ZNF329, ZNF358, ZNF385A, ZNF440, ZNF45, ZNF462, ZNF468, ZNF469, ZNF479, ZNF506, ZNF552, ZNF57, ZNF573, ZNF580, ZNF587, ZNF596, ZNF598, ZNF600, ZNF605, ZNF628, ZNF700, ZNF750, ZNF766, ZNF776, ZNF823, ZNF83, ZNF880, ZNRF2, ZSCAN16, ZUP1, ZYX
